Source: Rummagene, which extracts columns of genes from supplementary tables. Genes are given as human symbols even where the study used another organism, and not in the table's order.

Genes (29): KCNA2 MCOLN1 MCOLN2 MCOLN3 PKD2 PKD2L1 PKD2L2 SCN8A TRPA1 TRPC1 TRPC3 TRPC4 TRPC5 TRPC6 TRPC7 TRPM1 TRPM2 TRPM3 TRPM4 TRPM5 TRPM6 TRPM7 TRPM8 TRPV1 TRPV2 TRPV3 TRPV4 TRPV5 TRPV6
Column: elife-73645-supp1.xlsx-Sheet1-Supplementary_Table_S1_Accession_numbers_of_the_TRPs_genes_used_in_this_study
Caption: species of fungi. Accession numbers and details about the taxonomic sampling are available in **Supplementary file 1**  Accession numbers of the TRPs genes used in this study

Paper: PMC9242649
